Paper: PMC12393700
Source: Rummagene, which extracts columns of genes from supplementary tables. Genes are given as human symbols even where the study used another organism, and not in the table's order.

Column: pone.0331066.s001.xlsx-Safety_insertion_experiment-Unnamed_0
Genes (5): C6 C7 C3 C5 C4A
